Source: Rummagene, which extracts columns of genes from supplementary tables. Genes are given as human symbols even where the study used another organism, and not in the table's order.

Genes (7): AK4, ALDOC, EGLN1, FAM162A, MTFP1, PDK1, PGK1
Column: cancers-12-02343.nxml--NB-hop
Caption: **Table 6**  Summary of selected genes whose modulation was significant in the UF NB-hop patientsGAPDHHK2LDHALDHBPDK1PGK1PKMSLC16A1SLCO4A1FEN1PCNATERTARID1ACHD5BRCA1BRCA2CHEK1CHEK2TPX2CDK1CDK2TP53AURKAERBB4LIN28BLMO3MYCNODC1RANCADM1CCL19CCL2CCR7CD226CXCL12PVRALKCAMTA1DNERNTRK1PROM1PTNRETCD44CD9CDH1ERBB3L1CAMNRP1PLK4SRCIN1BIRC5MYCTWIST1EPAS1

Genes (55): ALK, ARID1A, AURKA, BIRC5, BRCA1, BRCA2, CADM1, CAMTA1, CCL19, CCL2, CCR7, CD226, CD44, CD9, CDH1, CDK1, CDK2, CHD5, CHEK1, CHEK2, CXCL12, DNER, EPAS1, ERBB3, ERBB4, FEN1, GAPDH, HK2, L1CAM, LDHA, LDHB, LIN28B, LMO3, MYC, MYCN, NRP1, NTRK1, ODC1, PCNA, PDK1, PGK1, PKM, PLK4, PROM1, PTN, PVR, RAN, RET, SLC16A1, SLCO4A1, SRCIN1, TERT, TP53, TPX2, TWIST1
Column: cancers-12-02343.nxml--Gene_Symbol

Paper: PMC7563184
